Paper: PMC12348806
Source: Rummagene, which extracts columns of genes from supplementary tables. Genes are given as human symbols even where the study used another organism, and not in the table's order.

Column: plants-14-02306.nxml-Table_1-Primer; plants-14-02306.nxml-Table_2-Unnamed_0
Genes (6): CIMAP1A GPATCH2 MAEL SPAG4 SPATA19 TEKT5
